Gene lists read by software from the paper's tables and supplementary files (Rummagene). Names were converted to human gene symbols, whatever the organism studied; row order is not kept.

Genes (2119): MTMR10, IL1RN, ZSCAN18, NECTIN1, ODAPH, CIITA, ALDH1A1, KLRG2, E2F2, AMFR, CCND3, CSH1, SCRN1, SLC25A45, CLDN16, NUPR1, GINS1, PRDX2, ZIC2, GSAP, IGFBP3, PSTPIP2, IFFO1, SLC6A16, MMP9, ZNF594, APOA2, RGS1, PAPSS2, TRIM69, NSD2, CPA4, SLC22A31, NUDT12, HLA-DPA1, USP31, CCL7, SERPINE1, PDE10A, KIAA0930, SSX2IP, LAPTM4B, FOXP2, POLD1, CAVIN1, RBPMS2, SLCO2A1, LILRA3, EPAS1, ANGPTL4, ADGRG6, COL27A1, SPOCK2, MAP2, TMEM150B, GALNT18, MAGEA3, UQCRH, LGALS8, ZFAT, LRIG3, H2BC21, NDC1, ZIK1, GPRIN1, TNFSF13B, SLAMF7, MAST1, KLHDC7B, NRP1, ID3, BOLA3, OBSL1, KRT6A, CPXM2, ALCAM, MYD88, ZNF667, TAGLN, NCKAP1L, KLF7, OSMR, S100A7, CD3E, TCF7L2, SLC16A2, FLVCR1, FKRP, SPEG, LTBP2, MAFK, ARHGEF35, CORO6, CASP4, CCNE1, TUBA4A, SLC1A1, CCDC34, NCMAP, VAX2, TLR3, ANPEP, B4GALNT4, GLI3, MARCKSL1, DCTPP1, STMN1, SCARB1, LHFPL6, DSCC1, COL17A1, AGER, SH2D5, HEPH, CTDSPL, SEMA3D, EEF1B2, EVPL, MAPK12, PLAAT3, SH3TC2, PLA2G7, TRIM29, RSAD2, APOBEC3A, ST6GAL1, EHBP1, ASAH1, IL1RAP, REEP1, INPPL1, TIMP1, RASGRP2, CCNG1, HVCN1, BMP1, HERC6, TASL, CA2, ABI3, IRF8, CYTH4, DAPP1, TMEM256, SCARF1, TMEM268, C1RL, LDOC1, FLT1, BOC, MNX1, PCDHB16, HIP1, NXPH3, SYT12, IFI44, TAPBPL, FANCL, PHKA1, KLHL6, KIAA1958, STOM, LSM11, CRYBA2, B3GALNT1, COMTD1, HORMAD1, HOOK1, KYNU, LCP2, IVD, CTH, TSPEAR, EMP1, MAGEH1, RNF130, CCDC15, PXDN, CENPI, RAD54B, PCSK1N, ARRDC4, STIM1, ALS2CL, RRM2, CASZ1, NFE2L1, FANCG, TLR1, GLTP, EHD3, PAMR1, CDCA2, CBS, PAIP2B, IFIT1, DNAJA4, BTN3A1, RND2, POLQ, HGSNAT, S1PR4, MKI67, CLEC10A, HSD17B6, C1QTNF1, PCDH17, PAICS, UBE2S, UNC5CL, ZNF714, RHOQ, WASHC2A, KLHL29, IDUA, COPZ2, GPX7, ZNF619, ARHGAP31, SAMD9L, IAH1, OAS1, DBF4, VAV3, OTX2, NSG1, SAAL1, C16orf54, NEIL3, GKN1, GNPTG, KCP, MYO1B, PAX9, CGAS, IL12RB1, CDK1, SLC66A2, CDH24, CD2, SPATA22, MELK, SERPINB8, CHP2, PDK4, CMBL, COL4A5, TNFSF14, ITPRID2, PPP1R14C, CHEK1, HCK, G2E3, MDK, ZNF329, ANKRD1, MYO18A, TXNIP, TTPA, PTPN7, PDCD1LG2, ARSD, MTX3, TRIM58, LRRC37A3, EFEMP1, DUSP23, RIPK3, PCDHB8, NRXN2, SRGAP2, CPPED1, BCL2, SAMD9, SMC4, RPS24, CES4A, TRIP13, LBR, FAM221A, MAMDC4, NHLRC1, RPL39L, GMFG, PARP14, SQOR, ESPL1, SPTLC3, CD109, ABLIM1, ASB2, PCDHB13, SIGIRR, ADGRL2, SLC30A2, BST2, FSTL1, C1QA, RHBDD1, POF1B, PHF11, PFAS, VRK1, DIO2, PGAP6, CD163, ITGA4, HPS5, KNTC1, PRLR, WNT5A, TMTC4, SLC25A34, PTBP2, CCN1, ZNF614, TTK, CD55, RASGEF1B, SAPCD2, SDSL, SERPINF1, SNTB1, FAT2, GINS4, PTPRO, TRAIP, SMIM43, EBP, NDC80, MYOM1, RIGI, HPSE, TIE1, GBP3, RELL2, TUSC3, PSRC1, APOL3, GMPR, RND3, HUNK, ZNF215, SASH3, ARHGEF6, PLK1, SP110, ME3, DUSP6, KRT7, BTN3A2, S100A6, LILRB5, EIF4E1B, PCDHB11, PIK3IP1, DNAH11, CXCL5, PEG10, SMTNL2, ENOSF1, DDX11, CHRM3, GOLIM4, TNFRSF12A, CLIC5, NOD2, GGTLC2, PLEKHG4B, ARL4A, KDELR3, ACP2, TEX30, CD36, DOK2, CDH23, STX11, RRAGD, SCAI, ROR2, ELOVL6, MKNK2, CREB3L2, MS4A7, INHA, MYO7A, NIFK, PCNA, SLC29A1, IL7R, HES2, ONECUT2, VIM, IL10RA, FBN3, DPEP2, MYOD1, SVEP1, ZBP1, MXD4, KDM5D, ARHGAP11A, FSTL3, MSR1, BAMBI, HLA-DRB1, DPF3, MSX1, HMGA1, MCOLN1, SLC15A3, ABCB1, STAT1, TYROBP, MAP1LC3A, GBP2, HPDL, FOXG1, FAM111A, IL6R, HLA-DQA1, MS4A1, RTP4, COL1A2, PAG1, FLRT2, YJEFN3, VGLL3, GPR68, BAZ2B, GCSH, AMPD3, TONSL, SIGLEC9, C18orf54, PTGER2, MET, ELAPOR2, TLR4, LDHD, CLSPN, NEDD4L, B4GALNT2, IRX4, CST3, NCAPH, ZGRF1, ZNF354C, C9orf40, SCNN1A, IRF5, HSPE1, ME1, SLC17A5, CCNA2, PRDM5, CCR3, MTSS1, MATK, ACOT2, MYO15B, KIF15, PAPPA2, SLFN11, PRPSAP2, GIMAP5, RHEX, BPGM, KIF12, RBM24, TINCR, POMC, DHTKD1, CDCA7, ADPRH, EPCAM, HOXC13, RASGRP3, NLGN4X, TSPAN33, ASF1B, CCDC80, HSD3B7, SLC8B1, HLA-A, PTPRCAP, PLAAT1, CAV1, PTPRC, PARPBP, TPCN2, EDA2R, JAML, AHDC1, SGO2, RCSD1, PLCG1, TTC32, THEMIS2, SPC24, TESPA1, ADAM12, FAM110C, NRIP3, MGAT5B, ZNF730, CCDC167, TRABD2A, NAV3, MAOA, SKA3, GLIS3, ABHD6, P4HTM, ZNF670, FARSB, TMEM273, DPF1, ITGBL1, UCHL1, DEPDC1, SLAMF8, ALPK1, ITPKB, OAS3, ETV7, LVRN, CORO2A, TRIM56, SEZ6L2, PKN3, PDK2, IGSF10, UBE2T, MSH2, GOLM1, TPPP, PARP1, CD83, PCDHB14, ALOXE3, RPL35, CYP3A7, ZNF83, PHPT1, RPS21, ADRB2, GPR176, TFEC, DLC1, CDCA8, GNA15, GTSF1, PRR11, KCNJ5, SHFL, MAGEA2B, EMX1, FOXP1, CYCS, NFKBIZ, RECQL4, HMMR, RASSF2, DOK4, TPX2, BMP7, GCNT4, GDPD5, DGKA, FRMPD2, GMPS, PKMYT1, TFPI, SLC6A19, PHLDA2, IL15, SEMA3G, ENO1, SMPDL3B, TBXAS1, KCNK6, GLO1, GABRQ, VILL, MT1G, STAT4, CXADR, HOXB2, PARVG, CENPO, GYPC, FGF1, HAPLN3, RFC4, EIF2S3B, PAXX, ARHGAP4, TLCD3A, HENMT1, HLA-DMB, ABCA5, RPL13, DHX58, UBE2C, FGFR1, SIGLEC7, PVR, IFI16, SRGN, PCOLCE2, RPA3, KIF11, PIWIL2, TRPM6, AASS, PCDH1, PADI1, CLDN6, LILRB1, C1R, S1PR3, TRIM47, CORO1A, MAN1C1, ATG9B, ALDH1A2, VANGL2, MYCT1, SECTM1, GIMAP2, S100A9, FABP7, HHEX, ESAM, EMP3, CKS2, KIF4A, TTC34, CD82, CDC25C, STAT3, HBG1, AMH, XTBD1, TMEM92, MAP3K13, MCIDAS, CD74, ZNF90, SPI1, POLR3G, NXN, LAMA1, APBB1, DEPP1, SCCPDH, KCNJ2, CAPS, PLS3, ZNF469, ELOVL4, SPC25, CD4, CD86, PCDHGA1, RAB32, HBA2, HLA-DPB1, PXDC1, ARHGEF10, MVB12B, IFIT2, GASK1B, CSF1R, CTSO, ZWINT, ATP8B3, SCTR, GSTA3, IPO9, PSG8, GULP1, LGMN, ADGRL1, ZYX, RPS3, CDT1, SPHK1, LDHB, N4BP2L1, ZNF703, NKD2, FXYD2, C1QB, MCC, HIPK2, CCNDBP1, STING1, HTRA1, GIMAP6, RNASE1, PGBD1, MAGEB2, HCLS1, SIDT2, TBC1D4, DOCK2, HLA-DQA2, CASKIN1, ETV4, C21orf58, RILP, INSR, RTL8B, KREMEN2, CCND1, TLL1, SLC38A4, DPPA3, TNS4, CXCL3, SNRPE, TMEM176B, RPS7, INCENP, ACOT4, RCAN1, ADAMDEC1, COL3A1, CKAP2, TNFRSF14, NTN4, SELPLG, NRCAM, AXIN2, ZNF280B, BCL3, E2F8, IFI6, GIMAP1, ADCY5, RCCD1, APOBEC3G, USH1C, HS3ST1, HFE, IRAK3, PARP15, EHF, USP54, GRM4, TGFBI, EIF1AY, SLC12A3, SLC49A3, PPP1R26, LIMD2, ZNF841, POC1A, CRH, CDR2L, IFIT5, RNFT2, TIMP3, SYNE4, ENAH, NCF4, AK7, FGF18, GRIN1, PSMB9, CD247, RPSA, GSTA4, CPXM1, SPMIP9, ADISSP, ZC4H2, ACSL6, H2AC8, EVA1A, HAPLN1, PTGER4, STXBP4, RAB9A, RASSF6, SPINT1, RNASE6, GSDMD, BLM, PLK4, TRIM60, CCDC138, CENPN, LAMP3, APOL6, ZNF549, CLTB, SEMA5A, ARHGAP11B, RASA3, CTTNBP2, ADGRF4, BEX5, FAM43A, RPS18, CCL5, TRIM68, LRR1, HDAC9, TLR2, NCOR2, SOD3, MLPH, ANO2, C4orf36, TRERF1, PRC1, NFAM1, POLE4, CPS1, RBMX, TH, NUDT19, BIRC5, ZNFX1, ZNF91, GPR149, MEX3A, ADAP1, WDR90, TSPAN7, CD300C, CLIP2, MORC4, ITGA2B, FSCN1, C5AR1, LPL, SPRR2D, SIRPA, CSH2, FAM110B, ZBED3, ZC3H12D, GNLY, TRIM9, MRC2, NEK2, RAB40B, CARMIL2, FGFR4, CAMK2D, OAF, CHAC1, GDF15, PLOD2, LRP2, GPR35, MRPL11, NRK, CMTM3, EBI3, ITGB7, IL4I1, SLC16A13, CBX6, MAGED1, NANOS1, WASHC5, COXFA4L3, SNRPD1, APCDD1, TYMP, COX7B, LHFPL2, MXRA8, LFNG, PRF1, APOBEC3D, ITGB3BP, WDR72, MYEOV, TNNT1, IRX3, MDFI, SLC41A2, NCAPD2, SERPINA1, PRR15, GPC3, TNNT3, TMBIM1, RGS14, NCAPG, FBLIM1, ANKRD36B, SLC39A8, MTFR2, TLR8, IL15RA, SLC2A9, OLFML2B, FAM149A, TRANK1, CIMAP1B, TAC3, SNX20, CENPE, LARGE2, MYBL2, KIF14, SRRM3, DTL, SALL2, FERMT3, NDRG2, TMEM52B, HS3ST2, FOXJ1, RNF6, ZIC5, TIMM17A, DNMT3B, PIK3CG, SH2D3C, TP73, ZIC1, TRPV4, TIPIN, POSTN, POLD2, GLRX, LRGUK, TREX1, MMP8, HTR1D, OGDHL, MAFF, PLAGL1, DHODH, SEMA3B, NME1-NME2, PXK, EME1, SEMA4A, IKBKE, L1TD1, EREG, LYSMD2, LMNB1, VASH1, CDC14B, ADRB1, CTSD, GLIPR2, IKZF1, LAMB1, SMOX, CKAP2L, SLC2A6, GABRE, AHCY, MCM6, EGFL7, CD38, PITX2, KCNV1, SKIL, SERPINE2, TSPAN6, CACNA2D3, EPO, MEFV, HAUS4, CMPK2, NT5E, TBL1Y, PLP2, PTGS1, GJC1, UCP2, WDR62, FBXO38, GIMAP4, DYRK3, UBE2QL1, ATP10A, ELOVL2, ST14, MMAA, TEDC2, NUCKS1, SALL4, GAB3, CASP14, GUCA2A, C1S, CYP4V2, DNAJC22, UBE2L6, ITM2A, STRA8, TCF19, RANBP1, FANCM, FSD1, DNAH1, PIK3AP1, CASP1, ADA2, SIGLEC1, ST3GAL1, COXFA4, DNA2, TSC22D3, AGPAT5, RAD51C, HSPA2, LDLRAD3, CD200, CTSV, NAA11, SNX7, CTSS, MZT2B, CD180, PLEK, NPHP4, CLMN, CD8A, SLC46A3, CD52, RASA1, MS4A6A, CD84, RPL31, LPXN, GBP4, CSMD1, FCMR, CHST10, GUCY1A2, LTB, SLC43A2, TUBA1A, ITPRIP, OR2W3, MMS22L, ARHGAP25, MNDA, TCF7L1, SNRPF, ACE2, RPS5, HEXB, RAD51AP1, KIAA1671, MYH14, MAGEE1, GNG11, CYTIP, TGFB2, RGS16, S100A8, KRT17, GBA1, RAC3, TRAF1, WDFY4, BTK, ACVRL1, UBA7, CD40, OAS2, SECISBP2L, TCHH, CEP78, DBN1, PDCD4, RCOR2, RAD51, KLHL23, PORCN, TRIM26, TEX19, MYLIP, GPRIN3, SHF, ZNF462, RPS27A, HLF, MAGEA6, LAP3, NLRC5, CENPM, BARD1, S1PR1, AHR, SUN3, PHLDB2, TMED8, MUC16, ARAP2, SLC16A4, TRPM2, CDC25A, PTMA, PLEKHO1, PSG7, FN1, KIF18A, TRIB2, NUSAP1, AOC1, CGREF1, ISOC2, ISG15, ISYNA1, CCNB1, TRIM25, IGSF9B, RASAL3, SNX30, NLRP7, KLF15, SLC37A2, RPS6KA2, CPA5, GTSE1, CD33, BRCA1, SMTNL1, OSBPL6, EPSTI1, VWA5A, RFC5, CLGN, GSN, TRIM14, IL10, WDR76, STARD8, CENPF, RNF213, SLC5A5, NIBAN1, ZNF705G, ZNF582, CFLAR, RBM20, ERP27, COL12A1, GSTO1, ANO3, FLI1, LILRB4, ALDH1A3, DENND2D, RHOBTB1, ZNRF1, MTMR11, ARHGEF28, CDA, RIC3, S100A14, LMO2, ZFP42, CDO1, ZNF66, ODC1, SPP1, NIM1K, ZNF572, ZFP37, GBP5, KLRD1, TACC3, PALM3, FUCA1, CYFIP2, IFNGR1, MDC1, ZNF773, RGCC, IQCN, CTSK, C3AR1, CLIP4, IGFBP2, CELSR1, IGF2BP1, ARHGAP33, P2RX7, DLGAP5, HOXA1, KRT14, MMP7, LIFR, LAMC2, SEMA6B, CXCL16, NAAA, DPP4, B4GALNT3, MIS18A, NCS1, ACCS, ARMCX6, TNXB, DUSP1, CLMP, GAMT, CYP27A1, SYTL5, KIF20B, GDPD2, CCDC149, NR6A1, LAIR1, CDYL2, IGSF6, SLC52A1, MND1, XKRX, IGSF5, SASS6, ZNF471, GBX2, ZNF577, FBLN1, TFRC, TFPI2, SIGLEC6, ERAP2, IFIT3, THOC3, BRI3BP, ACAP1, CERK, EPB41L2, ALPL, TRIM22, FBXO32, IKBIP, SPIRE2, ATXN1, RPH3AL, PSG6, TK1, AQP9, ZNF331, CEP72, GINS2, TROAP, EPHB2, DSC3, LYL1, ZNF691, PSG3, GABRG2, TMEM106B, PAQR9, ANXA1, STAT5A, DTX3L, LGALS3, FAM20A, CARD10, XCR1, IL17D, CLDN1, SHCBP1, CHRM5, SIGLEC10, GREM1, PSG2, KIF26A, DOCK10, ELOVL7, ARHGDIB, CD68, MBD2, KNL1, IL4R, LGR6, SDC2, IFT172, ZCCHC2, PANK1, GMNN, LONRF3, CENPK, MLLT6, AZIN1, OLFML1, GCNT2, SAMD1, PGLYRP4, CD46, CLEC2B, IRS1, TICAM1, CACNG4, TLE2, FKBP10, SDS, E2F1, IFI44L, SGMS2, TLE6, FAM20C, IRF1, KIAA0513, TRPC1, RPS15A, RHOBTB3, CD37, FAM169A, ZP4, GPX3, ADRA2C, CD6, EMILIN1, CCL4, NLN, PDE3B, ETS1, XPNPEP2, LYRM7, TYRO3, SULF1, KIAA0040, SACK1D, LILRA2, TMPRSS2, SCD5, CHST11, PIF1, HLA-B, TICRR, PIMREG, AIFM2, TEAD4, FOXM1, PAPPA, EXO1, OSM, ABHD3, ALKBH3, CCL2, C1QC, CD59, PARVB, COL14A1, ACSL5, ASPM, VAV2, E2F7, SLFN13, ZIC4, COL15A1, RASGRF1, ITGB6, SKA1, IPO5, IGFBP1, TGM2, PAGE4, MFSD12, CEP250, TCF4, DHRS9, C1orf115, PPM1N, STAT5B, DNAAF1, MLKL, PSG9, ZNF711, FPR1, CSGALNACT1, UBE2J1, MMP20, WT1, ANKRD36, NBPF14, COL9A3, DSC2, IFI35, ULK2, IGFBP4, LIPG, SEL1L3, RALBP1, AXL, AMER1, HLA-DOA, CKLF, HPGD, TDRD6, KIF23, ORAI2, PTAFR, FAM3B, DBNDD1, EML1, TSPO, SEMA3C, FIGNL1, GRIN2D, ADORA3, RIPOR2, NLE1, FHOD1, TFAP2A, CLCA2, PMEL, C4orf46, ANTXR1, ACP5, PTGR1, OLR1, CACNA1I, ORC1, SCIN, BUB1B, SLCO1A2, ERAP1, CEACAM1, CIT, PTPN3, PKIG, C1orf162, ZMAT1, HLA-DRB5, C4BPB, FANCD2, KDM1A, MLXIP, A2M, RFLNB, TMEM97, DOC2A, SLC7A7, MSH6, APLP1, INPP1, PLAAT4, BRDT, SLC6A4, PCLO, SAE1, SLC25A4, MAP2K6, AURKA, RPS23, ETV5, CBR1, FCRL6, PTTG1, SLC44A4, CALB2, PRADC1, RPS10, MX1, ECT2, CYP2J2, CD44, AGRN, ATP6V1E2, CHEK2, GH2, IQGAP2, ICAM5, CLDN19, MAD2L1, UPK1B, USP43, CSF2RB, TMEM184A, RPS19, CALCOCO1, TREM2, PHYHIPL, TMEM140, USP9Y, ANLN, PLCG2, LRRC25, CDC6, KIF2C, WDR64, ZEB1, PDLIM5, HCST, IFI27L1, ARL8A, ITGA2, INAVA, EGLN3, TCN2, MPEG1, KMO, FAM171B, YBX2, MYLK3, PCDHB2, JADE1, CHST15, LAPTM5, TOB1, ITPKA, IFITM10, WAS, CENPH, SP100, NIPAL2, STC2, HES4, MICAL1, KIAA0319, ITIH5, CDC20, ASIC1, GPRC5A, PIK3R5, NKX3-2, ERCC2, PODXL2, TYMS, SLC11A1, TM6SF1, CDCA4, ALPP, SLC44A5, CDKN1C, ADAMTS9, FAM114A1, EMB, ENTPD1, KISS1, WRAP53, HID1, FAS, HJURP, SPATA33, ZEB2, HYAL4, LRFN1, PSTPIP1, ZNF532, TINAGL1, HBG2, CUL7, LIN28A, PPARGC1B, ZNF862, OSCAR, PSG5, MCM8, TCEA3, PYCARD, ATP5PO, CIP2A, HLA-F, MZT2A, ESCO2, LGALS3BP, MAP1B, CCDC69, NID1, AHNAK2, STIL, PSG4, ITGB2, SMC2, NAPRT, PLPP2, LGALS14, NCR3LG1, OLA1, PMAIP1, DACT1, TMEM176A, CR1, LY86, SMIM30, CCL3, FBP1, CARD14, LMNB2, PDLIM2, PHLDA1, ATCAY, DUSP16, CDKN3, AKR1B15, ARHGAP28, LMO7, ZBTB38, MR1, GNAI2, TCERG1L, ISG20, CCKBR, HOMER3, ZNF280A, CCL8, TEDC1, EEF1A2, ACTRT3, IFITM2, DMKN, TMEM247, CHPF, NUP210, DACT2, FAM124B, MAFA, DCN, CHI3L2, ZNF273, ORC6, RPS2, XAF1, ALOX5AP, RPL5, SPINK1, MFAP3L, CNTNAP2, MFAP2, PRELID2, TMC8, GPR27, GDF6, LSM5, LIG1, RELB, RFC3, TSPAN5, CCDC88C, EGFR, RAD54L, LRP11, ANGPT4, AIF1, ACTN2, LIMCH1, TSHZ1, SLC29A4, IL1R2, AURKB, TPP1, APOL2, PRSS41, KIF20A, TMEM106A, DDX60L, MCM5, SLC16A5, ERVMER34-1, NPM1, SH2D4A, CMYA5, PPFIA4, CCNB1IP1, LBH, RNF5, VWDE, SERPING1, STARD13, ITGAL, IL2RG, KIFC1, RHO, SLN, ZSCAN4, PSG11, WDHD1, GLMP, CEP70, ITGB8, BATF2, TNNC1, PCDHB12, ZNF367, ZNF618, THSD4, BLVRA, THBS3, SH3GL3, PROM2, FBL, PARP12, CAPG, S100P, THSD7A, PDZD2, ADCY1, GCHFR, NCAPG2, COL8A2, CCL18, GBP1, CCHCR1, ZMYND15, FAM117B, KCNH7, STXBP6, ARHGAP9, SAT1, WNT11, NUF2, SCLT1, COL6A2, PHETA2, FRZB, SIRPB2, SLC5A12, PARP10, CSF1, B3GNT7, FGFR3, SLC26A2, TRPV6, TAGAP, ADHFE1, GOT2, LILRB2, IGFBP5, NOG, PTPRR, ZNF724, MPHOSPH9, TRIM71, NLRX1, PRKX, THBS1, KIF24, TRAF5, MCCC2, ADCY7, UNG, EFHD1, CDCA3, ALAD, CMKLR1, IGFBP6, CUL9, ZMYM3, TMEM119, CYP1B1, CDC45, KPNA2, CERS6, DYNC2I2, POLE2, OIP5, STAB1, SLCO2B1, GSPT2, NMNAT2, FMNL3, LAMA3, ATP10D, LAMA4, EFNB2, HMOX1, TET3, GLCCI1, PITX1, ZNF827, PKHD1, FANCI, LUM, DUSP10, GIMAP7, RCBTB2, MEST, EML6, CSF3R, GPD2, ID4, TPCN1, TMEM9, SNPH, TMEM106C, BEST1, POLE, MAP7D2, FCER1G, ALDH1L2, ITM2B, SMPD1, PSCA, SLC52A3, SLC39A13, MYO16, HRCT1, CCNE2, ZBTB47, INHBB, FRY, CCRL2, ENPP4, BTN3A3, CYP26A1, DEGS1, MYL11, POLR1B, CCDC68, PBK, STEAP4, EBPL, MAFB, FCN1, CFAP74, BCL7A, SRGAP3, LRRK2, L2HGDH, GEM, ADAMTS7, CXCL2, E2F5, MCM3, MVP, MTFP1, TBX18, LGALS13, GADD45B, SPATA18, FCGRT, RUVBL2, TTC9, RACK1, HLA-DQB1, IFITM3, FOXF2, SLF1, KRTCAP3, SMAD5, ABCA1, RPS4Y1, HELLS, AIF1L, TGIF2, ITGAM, LGI2, SGO1, CHAF1B, FGFR2, PRG2, TIMCC, CBX2, CSAG1, SAMM50, IFIH1, EDN1, TERT, ZNF136, VIT, PTGFRN, BTBD19, NUAK2, PHLDB1, OBSCN, GPR65, FGD2, GPNMB, MAF, MYL6B, TTF2, CD300E, MTHFD1, CBLC, NTPCR, WDR54, PRNP, TP53INP2, RARRES1, HK3, MS4A4A, TNFSF15, DPYSL3, OTX1, PDGFA, CTSB, TET1, C1QBP, ANXA3, PCLAF, SYT11, PLA2R1, GDPD1, BNIP3, APEX1, RPS14, MAB21L3, ZNF621, NAP1L1, GAL3ST4, NME1, HSH2D, OPHN1, METAP1, TEAD2, LIF, HROB, SPAG5, MISP, HAND1, RPS6, ZNF175, CREG1, RETREG1, MCM10, YWHAH, CCDC150, HEYL, APOL1, LST1, MXD3, HAMP, SPACA6, PARP9, HAVCR2, SLC35D2, FBN1, CARD6, DIAPH3, LYNX1, IGFBP7, NUP62CL, DOCK5, SLC31A2, CDCA5, B3GALT4, JHY, ITGAX, MYO1F, ATP11C, MAPK13, RACGAP1, KLHDC7A, KCNG1, LRRC3, EXOSC5, GABARAPL1, CLCN4, CENPA, SMTN, USHBP1, LAT2, H1-2, PRKCB, CSRNP1, CST6, ABCG1, DNMT3L, SLC2A12, GYG2, CENPU, RUNX3, IRF7, ZNF844, RPL39, CPAP, TSTD1, SERPINB2, CLEC12A, FOXC1, HBA1, STUM, ABHD4, PSG1, TSPYL5, EIF4E3, GIMAP8, DTNB, IRS2, TUBB, SYK, CLNK, S100A16, ATAD5, FBXO6, CYREN, SLFN5, TMEM52, ALAS1, KIF18B, C1QTNF6, VSIG4, MYO1G, DUSP9, PAFAH1B3, GALC, AEBP1, LPIN2, IFI27, TRPS1, ROBO3, HPRT1, IQGAP3, TAB3, NKX6-1, GAS6, PUS7, CCNB2, DIPK2A, SLC6A2, TP53I11, RAC2, GDF11, CCNF, MX2, DHFR, PRR7, ARHGEF39, LYZ, CHI3L1, ARAP3, IL10RB, FBXO5, HLA-DRA, RASEF, ALDH7A1, PMEPA1, PSMB8, XYLB, CEP55, CENPW, IL32, PLAT, FADS2, MFNG, PILRA, PPFIA3, RPL7A, ZNF554, FMN1, ISX, TMC4, TMEM37, SLC16A12, ACSS1, ISM2, CXCR2, RPS6KA6, ATL3, PRAM1, ZNF695, SLC2A3, BUB1, OCIAD2, FBLN2, ANXA4, HAVCR1, KCNJ16, NKG7, MSN, TOP2A, PLCL2, DPYD, HMGB2, H2AX, WNT7B, FASN, AGPAT3, PRIM1, ENTPD2, CHIT1, SPDL1, TBC1D16, UACA, PFKP, NPL, BACE2, CARD16, CD14, CPQ, INHBA, CDH8, TMEM26, FPR3, JAM3, HSPB1, TMSB4Y, KCNAB2, NCF2, ASPNAT, HBB, DDX60, QPCT, DDX3Y, AGO2, NQO1, ZHX2, XRCC2, GIPC3, MAGEA12, TMEM40, CTSZ, FGR, TMEM216, GPR137C, TCOF1, UTY, TCIM, OASL, F5, RTKN2, TCEAL7, ZNF350, KHDC1, SLC17A9
Column: 1501462_SupplementalDataset4.xls-Sheet1-Gene
Caption: http://advances.sciencemag.org/cgi/content/full/2/3/e1501462/DC1

Paper: PMC4783126 (part 1 of 3)
